Paper: PMC10723447
Gene lists read by software from the paper's tables and supplementary files (Rummagene). Names were converted to human gene symbols, whatever the organism studied; row order is not kept.

Column: media-2.xlsx-Sheet1-Supplementary_Table_2_Gene-set_enrichment_analysis_of_the_FGFR3_network
Caption: significant enrichment for associations with genes that interact with FGFR3 directly (p = 0.48) (**Supplementary Table 2**)
Genes (52): CBL, FGF1, FGF17, FGF18, FGF19, FGF2, FGF23, FGF3, FGF4, FGF5, FGF6, FGF7, FGF8, FGF9, FGFR2, FGFR3, FGFR4, FOS, FRS2, GAB1, GRB2, HRAS, INS, JAK1, JAK2, JUN, KL, KLB, KRAS, MAPK1, MAPK3, NRAS, PIK3CA, PIK3R1, PLCG1, PLCG2, PSEN1, PTK2B, PTPN11, SDC1, SDC2, SDC3, SHC1, SHC2, SHC3, SHC4, SOS1, SPRY2, SRC, STAT1, STAT3, STAT5B

Column: media-1.xlsx-Sheet1-Unnamed_13
Caption: variation along a characteristic shape axis derived from ACH, a monogenic disorder (Fig. 2c; **Supplementary Table 1**)
Genes (33): ACTL7B, ADAM29, ALX1, CDK5RAP2, CENPW, CPED1, CRB1, DHX35, EEFSEC, EMX2, FBN2, FOXA2, HDAC9, KANSL1, LRMDA, MOGAT1, MSRB3, MSX1, MTX2, NAV3, PALLD, PAX3, PKDCC, RNF175, SEM1, SFRP2, SIX2, SOX21, SOX9, SUPT3H, TBX15, TRMT5, VPS13B
